Paper: PMC4033617
Source: Rummagene, which extracts columns of genes from supplementary tables. Genes are given as human symbols even where the study used another organism, and not in the table's order.

Column: 1471-2407-14-348-S2.pdf-0-Genes
Caption: used Affymetrix cDNA microarrays to compare the expression profiles of MMP family genes in NPC-TW0**2**  Additional file 2: Table S2Gene expression profiles of various MMPs in hnRNP K knockdown NPC-TW02 cell line  Click here for file
Genes (16): MMP11 MMP14 MMP15 MMP17 MMP19 MMP20 MMP21 MMP23B MMP24 MMP25 MMP26 MMP27 MMP3 MMP7 MMP8 MMP9
